Paper: PMC10293365
Gene lists read by software from the paper's tables and supplementary files (Rummagene). Names were converted to human gene symbols, whatever the organism studied; row order is not kept.

Column: 12035_2023_3347_MOESM1_ESM.xlsx-Annotation-original_id
Caption: CLA neurodegeneration and dysfunction are described in patients affected by AD or PD [70, 7**1**]  Supplementary Table
Genes (72): ACLY, ACOT7, ACSF3, ACTB, ALDOC, APOE, ARCN1, ATP6V1B2, CAMK2A, CCT2, CCT5, CCT7, CORO1A, CORO1C, CPNE3, CRMP1, CRYM, DDAH1, DDX1, DHDH, DNM1, DPYSL2, EEF1G, EHD4, EIF4A1, EIF4A2, ENO1, FARSA, FSCN1, GDI2, GFAP, GLUD1, GLUL, GNAO1, GNB1, GNB2, GOT2, HK1, HNRNPA1L2, HPRT1, HSPH1, LDHB, MAPK1, MBP, MCCC1, NSF, NYX, OGDHL, OPA1, PARK7, PDHB, PPA1, PRMT5, RAB3A, RTCB, SELENBP1, SEPTIN5, SH3GL2, SH3GLB2, SIRT2, SNCA, SNCB, STIP1, STXBP1, SUCLA2, SYN2, TMOD2, UBA1, UCHL1, VCP, WDR37, YWHAE

Column: 12035_2023_3347_MOESM1_ESM.xlsx-Annotation-Gene_Symbol
Caption: CLA neurodegeneration and dysfunction are described in patients affected by AD or PD [70, 7**1**]  Supplementary Table
Genes (74): ACLY, ACOT7, ACSF3, ACTB, ALDOC, APOE, ARCN1, ATP6V1B2, CAMK2A, CCT2, CCT5, CCT7, CORO1A, CORO1C, CPNE3, CRMP1, CRYM, DDAH1, DDX1, DHDH, DNM1, DPYSL2, EEF1G, EHD4, EIF4A1, EIF4A2, ENO1, FARSA, FSCN1, GARS1, GDI2, GFAP, GLUD1, GLUL, GNAO1, GNB1, GNB2, GOT2, HK1, HNRNPA1L2, HPRT1, HSPH1, LDHB, MAPK1, MBP, MCCC1, NSF, NYX, OGDHL, OPA1, PARK7, PDHB, PPA1, PRMT5, RAB3A, RTCB, SELENBP1, SEPTIN5, SH3GL2, SH3GLB2, SIRT2, SNCA, SNCB, STIP1, STXBP1, SUCLA2, SYN2, TKT, TMOD2, UBA1, UCHL1, VCP, WDR37, YWHAE

Column: 12035_2023_Article_3347.pdf-5-Unnamed_1
Genes (27): ACOT7, ACTB, ALDOC, CAMK2A, CCT2, DDAH1, DHDH, EEF1G, EIF4A1, EIF4A2, ENO1, FSCN1, GDI2, GFAP, GLUD1, GLUL, GNAO1, GOT2, MAPK1, SELENBP1, SEPTIN5, SH3GL2, SH3GLB2, SIRT2, SUCLA2, TMOD2, WDR37

Column: 12035_2023_Article_3347.pdf-6-Unnamed_1
Genes (15): APOE, CRYM, GNB1, GNB2, HNRNPA1L2, HPRT1, LDHB, PARK7, PDHB, PPA1, RAB3A, SNCA, SNCB, UCHL1, YWHAE

Column: 12035_2023_Article_3347.pdf-7-Gene
Genes (23): ACLY, ACSF3, ACTB, CAMK2A, CCT7, CPNE3, CRYM, DDX1, ENO1, FARSA, GNB2, HK1, MBP, MCCC1, NSF, NYX, RAB3A, RTCB, SH3GLB2, SNCA, SNCB, SYN2, YWHAE

Column: 12035_2023_Article_3347.pdf-8-Unnamed_0
Genes (25): ACLY, ACTN4, AMPH, ARCN1, CALR, CORO1C, CRMP1, DDX1, DNM1, DPYSL2, GPD2, HK1, HSPA12A, HSPH1, NSF, OGDHL, OPA1, PRMT5, SND1, STIP1, STXBP1, TUBGCP2, UBA1, VCP, WDR1

Column: 12035_2023_Article_3347.pdf-9-Unnamed_1
Genes (22): ACSF3, ADSL, ALDH5A1, ATP6V1B2, CAMK2A, CCT2, CCT5, CCT7, CORO1A, EHD4, ENO1, FARSA, FSCN1, GDI2, GFAP, GLUD1, PDIA3, RTCB, SELENBP1, SH3GLB2, SYN2, WDR37

Column: 12035_2023_Article_3347.pdf-10-Unnamed_1
Genes (33): ACOT7, ACTB, ACTR1A, ALDOC, APOE, ATP6V0D1, ATP6V1C1, CRYM, DDAH1, DHDH, EEF1G, EIF4A1, EIF4A2, GLUL, GNAO1, GNB1, GNB2, HNRNPA1L2, LDHB, MAPK1, NACA, NYX, OTUB1, PDHB, PHYHIP, PITPNA, PPA1, SEPTIN5, SH3GL2, SUCLA2, TMEM91, TMOD2, TUFM
